Source: Rummagene, which extracts columns of genes from supplementary tables. Genes are given as human symbols even where the study used another organism, and not in the table's order.

Genes (145): FMO3 EPHX2 SULT2A1 SLC29A2 SCN4A SCN8A SLC10A2 TAP1 CYP4F11 CHST2 ADH1B PON1 SCN1B UGT1A7 SLC7A7 ALDH1A2 NOS1 ABCC3 SLC22A14 CYP8B1 SLC15A1 CYP7B1 ALDH3A2 SLCO2B1 UGT1A10 ALDH6A1 CYP4B1 SLC13A1 SLC22A5 SULT1A2 SLCO6A1 UGT8 SLC22A12 ALDH3B2 ABCA1 ABCB5 ABCB8 SLC22A9 FMO5 CHST3 DHRS2 CHST12 CYP4F3 SLC7A8 AOX1 SCN1A SOD2 ARNT UGT1A4 PPARA SULF1 RXRA GPX5 CYP2S1 SLC19A1 DPEP1 CHST6 UGT2A1 POR PNMT CYP1B1 PDE3B SLC22A11 SCN5A SLC28A1 SCN10A ATP7B ABCC10 CYP24A1 ALDH1B1 ABCC1 CYP26A1 CFTR ALDH2 XDH SULT2B1 HAGH CYP3A7 ABCA4 ABCB4 CYB5R3 NNMT DHRS7C CHST4 CYP2C18 ABCC6 SLCO3A1 SLC67A1 SLC27A1 SLC22A13 SLCO5A1 UGT1A8 NR1I2 SLCO4A1 SCN2A SULT1B1 GSR PDE3A ABCC12 SLC29A1 CYP3A43 ABCB6 DDO FMO1 CHST9 HSD17B14 SLCO4C1 SCN7A ALDH9A1 ABCC4 CYP4F2 TAP2 CES2 CYP2A13 SCN11A CYP27A1 SULT1C2 CYP11A1 ABCC11 MPO SLC2A5 CHST11 CYP39A1 SLC22A10 CYP7A1 SLC2A4 NOS3 UGT1A9 GSTM5 SLC5A6 EPHX1 ABCC9 ALDH4A1 SLC22A16 MGST2 SCN9A UGT1A6 SLC13A2 UGT1A5 ALDH8A1 CHST8 SLC13A3 SLC28A2 SCN3B SLCO1C1
Column: EPI4-4-0-s004.xlsx-Sheet1-Supplementary_table_4_SKAT-O_results_for_seizures_worsening_vs_no_response_groups
Caption: Click here for additional data file

Genes (272): CYP20A1 GSTO1 CYP1B1 CYP24A1 UGT2A1 SCN11A GSTA3 PPARD SULF1 CYP4F8 AHR SCN4B CHST3 CYB5R3 FMO5 RXRA DHRSX UGT1A10 CYP26A1 SLC22A13 ABCB8 CBR3 SLC7A7 CYP39A1 ABCC3 CYP26C1 ALDH1B1 HSD11B1 ALDH8A1 CYP2C18 TAP2 SLCO4A1 GSTM5 IAPP SLC6A6 ALDH1A2 CYP4F3 ABCB7 PLGLB1 MAT1A DHRS2 DHRS13 ADH6 CYP21A2 ADH5 GSTZ1 GSTA1 ABCC12 DHRS9 CHST2 SERPINA7 CHST7 ABCC1 FMO2 ADH1A CYP27A1 SCN7A MGST3 SLC22A11 CHST8 ATP7B CES2 UGT1A9 DHRS4 DHRS1 MGST1 CHST12 CFTR NR1I3 ABCC9 SLC22A17 EPHX1 ALDH4A1 SLC29A2 GSTT2 SULT2B1 SLC28A3 CYP51A1 GSTA5 NOS2 SULT1C2 SLCO6A1 SLCO2B1 ARNT SLCO2A1 CHST1 HAGH GSTM2 KCNJ11 UGT8 SCN5A SLC28A2 SLC22A9 SCN8A HSD17B11 XDH CDA ADH4 ALDH5A1 UGT1A5 NOS1 CYP2F1 NR1I2 UGT2B4 HNF4A PDE3A GSTM4 HSD17B14 ALDH3B1 CYP3A7 SLC7A5 CYP11A1 MPO SLC13A3 METAP1 CYP8B1 TAP1 SLC67A1 GSTM3 SLC22A16 SLC22A4 UGT1A3 ADHFE1 SULT2A1 SULT1B1 UGT2B10 SULT1E1 SCN1A SLC13A2 CHST13 SLC19A1 SLC22A3 DHRS7 GSTCD ABCC4 CYP19A1 CYP2D7 ABCC11 SLC27A1 SLCO3A1 CYP4B1 NNMT ADH1B UGT1A6 PNMT ADH1C UGT1A4 SOD1 SLCO5A1 CHST9 SULT1A2 PON1 SLCO4C1 SLC16A1 CHST6 UGT1A7 GPX6 CYP2A13 CHST11 SLCO1C1 CYP4F11 PPARG CYP11B2 PON2 CBR1 GPX2 ALDH1A1 SLC7A8 ATP7A CHST4 UGT2B28 SCN10A SCN3B SLC22A5 ABCB6 GSTA4 GPX3 SOD3 CAT ABCA1 SLCO1A2 FMO3 PDE3B ALDH9A1 SLC22A8 SLC22A15 SLC13A1 ARSA ALDH3B2 CYP7A1 CYP27B1 GPX4 GSR SULT4A1 SCN2A GSTA2 ABCB11 GSTO2 SLC10A2 ALDH7A1 ALDH6A1 CYP17A1 AOX1 ABCB4 SCN3A ABCC6 SLC29A1 SCN2B CYP2S1 CYP46A1 DHRS12 SLC5A6 ALDH3A1 DHRS4L2 GPX5 POR SLC2A5 SCN9A CYP3A43 ABCC5 SOD2 CYP4F2 CYP4Z1 ADH7 CYP7B1 SLC22A12 SLC10A1 SLC15A1 CHST10 ALDH3A2 ABCA4 CYP4F12 ALDH2 PPARA PON3 DHRS3 CYP2J2 GSS UGT1A8 EPHX2 SLC22A10 CHST5 ABCB5 DPEP1 ABCC10 GPX7 SLC22A14 GSTK1 DHRS7C SLC28A1 CYP11B1 UGT2B11 DHRS7B ABCG1 CES1 CYP2A7 HNMT FMO1 NOS3 DDO GPX1 SCN1B FMO4 SCN4A CYP2R1 SULT1A3 SLC2A4 SLC22A7 CYP4A11 MGST2 ALDH1A3 ABCC8
Column: EPI4-4-0-s001.xlsx-Sheet1-Supplementary_table_1_Candidate_ADME_and_sodium_channel_genes_n_281_considered_in_exome_sequencing_analyses
Caption: 14 sodium channel genes (the full list of genes can be found in Table **S1**)  Click here for additional data file

Genes (113): SLC13A3 TAP2 SLC7A8 CYP27A1 SCN7A CYP4F11 RXRA XDH UGT1A9 SLCO2B1 SLC13A2 SLC2A5 SLC15A1 SLC29A2 CYP2C18 ABCA4 SCN11A SCN9A NOS1 CYP4F2 SULT2B1 ABCC3 ABCC4 CYP26A1 CYP7A1 ALDH1B1 SLC22A11 SLC28A2 CHST8 GPX5 EPHX2 AOX1 UGT1A7 SCN10A ALDH9A1 DHRS7C SLC10A2 CYP2A13 UGT1A6 ABCB4 ABCC11 FMO1 HAGH CHST4 SLC2A4 PNMT CFTR HSD17B14 ABCB5 NOS3 DPEP1 ABCC1 CYP4F3 SLC19A1 SLCO3A1 UGT2A1 MGST2 NR1I2 SLC13A1 ABCC12 UGT1A4 GSTM5 CYP1B1 CHST2 SLC5A6 SLCO6A1 CYP2S1 CYP3A7 ABCC6 SLCO5A1 ARNT ABCC10 SLC22A13 DDO ADH1B ALDH8A1 CHST3 FMO5 SCN5A SLC22A5 ABCB8 POR SLC28A1 CYP4B1 SULT1C2 CHST11 UGT8 PDE3A ATP7B SLC22A16 UGT1A8 CYP3A43 ALDH4A1 DHRS2 SCN2A CYP39A1 CHST12 SLC22A9 SLCO4C1 MPO ABCB6 SCN4A PPARA PDE3B SCN1A UGT1A5 ABCA1 UGT1A10 CYP24A1 ABCC9 SLCO4A1 SLC22A10 SULF1
Column: EPI4-4-0-s002.xlsx-Sheet1-Supplementary_table_2_SKAT-O_results_for_seizure-free_vs_no_response_groups
Caption: Click here for additional data file

Genes (13): CYP8B1 ADH1B SLC22A16 UGT1A9 FMO3 GSR POR ABCB8 UGT1A10 ARNT CYP24A1 CYP3A7 UGT1A8
Column: EPI4-4-0-s005.docx-0-Gene
Caption: of 5 × 10−8. The study power improves with increasing minor allele frequency (Figure **S2**)  Click here for additional data file

Genes (117): CHST12 ABCB6 XDH ALDH4A1 ABCC4 SLCO2B1 SCN2A SLC13A1 SLC29A2 SULT2B1 DPEP1 SCN11A ATP7B UGT1A5 PON1 UGT1A7 CHST2 SLC2A5 ABCC11 PNMT CFTR NNMT SLC13A2 SLC22A5 NOS3 SLC15A1 GPX5 CHST3 AOX1 SLC13A3 HSD17B14 NR1I2 SLC7A8 MGST2 SLCO3A1 CYP3A43 DHRS7C SCN1A PPARA SCN7A CYP27A1 SULT1C2 ALDH1B1 NOS1 ABCB8 RXRA CYP4F2 UGT1A10 SLC10A2 SLC2A4 CYP7A1 FMO3 SULF1 ABCA1 UGT1A6 CHST4 UGT1A4 SLCO5A1 SLCO4C1 FMO5 TAP2 SLC22A16 DHRS2 UGT1A8 ADH1B UGT1A9 ABCC12 CYP3A7 CHST8 CYP1B1 ABCC9 FMO1 SCN10A ABCB4 SLCO6A1 ABCC6 UGT8 CYP2A13 EPHX2 POR ABCC3 PDE3A SLC22A13 ABCB5 SLC22A9 CYP2S1 SCN9A SLC28A1 CYP4B1 CYP4F3 ALDH9A1 SLC28A2 CHST11 SLC22A11 CYP24A1 ABCA4 ALDH8A1 CYP2C18 GSTM5 ABCC10 SCN4A CYP26A1 SLC22A10 SCN5A MPO PDE3B SLC5A6 CYP4F11 DDO SLC19A1 HAGH ABCC1 CES2 ARNT CYP39A1 UGT2A1 SLCO4A1
Column: EPI4-4-0-s003.xlsx-Sheet1-Supplementary_table_3_SKAT-O_results_for_75_reduction_in_seizures_vs_no_response_groups
Caption: Click here for additional data file

Paper: PMC6885661
